Paper: PMC4298050
Gene lists read by software from the paper's tables and supplementary files (Rummagene). Names were converted to human gene symbols, whatever the organism studied; row order is not kept.

Column: 12917_2014_Article_181.nxml--Unnamed_0
Caption: 13 genes associated with human NCL (Table 1). The results are summarized in Table **2**  Homozygous variants in the coding exons of NCL genes in the WGS of the Chinese Crested with NCLExonTPP1PPT1CLN3DNAJC5CLN5CLN6MFSD8CLN8CTSDGRNCTGCATP13A2CTSFKCTD7
Genes (13): CLN5, PPT1, MFSD8, CLN6, DNAJC5, GRN, CTSD, ATP13A2, CLN3, CTSF, TPP1, KCTD7, CLN8

Column: 12917_2014_Article_181.nxml--Unnamed_2
Genes (8): DNAJC5, MFSD8, CLN6, ATP13A2, CLN3, KCTD7, CLN5, CLN8

Column: 12917_2014_181_MOESM1_ESM.docx-0-Gene
Genes (58): DMRTA1, PDZD4, TLL2, RAPGEFL1, TREX1, SLC35E1, WHRN, PPM1M, PTMS, LOXL1, NBEAL2, ST3GAL6, MPI, TTC33, KIF26A, GATA5, KLB, SPSB4, MYH8, SLC26A1, FBLIM1, PTPRZ1, TOR1AIP1, FAS, CD4, UBE2U, PARP9, PCYOX1, PKD1, PTPRS, PLXNA1, WWC3, RRN3, NXNL1, GATAD1, RP1L1, ADAM22, BIRC3, ZFHX2, TET1, TOP1, NKX1-2, SLC26A4, LRCH4, ADRB1, CASP12, GFOD1, RHOT2, MSLN, GTPBP2, NHLRC4, MYOF, ANO2, CENPF, SP9, MTNR1A, ULK2, ATP11B
